Paper: PMC7336416
Gene lists read by software from the paper's tables and supplementary files (Rummagene). Names were converted to human gene symbols, whatever the organism studied; row order is not kept.

Column: Supplementary_Data2.xlsx-Identified_proteins-Gene_names
Caption: identified with ≥2 unique peptides and had ≥2 intensity values for each cell line (**Table SI**)  Supporting Data
Genes (1626): RAE1, NXN, RBX1, ITGB6, OCIAD1, PCBP2, SCAMP4, CARS2, ASS1, MAPRE2, HK1, TNPO1, MAPRE1, EIF4EBP1, RBM39, BZW2, DPYSL3, ACTN1, YWHAQ, AKR7A2, ATP5F1B, CPOX, PLCG1, SPTBN5, TUBA4A, NPM1, EIF4B, NOP56, MRPL38, RBM8A, ETFB, MAP4, PPP2R1A, DNAJA1, RELA, PROCR, FARSA, TBCA, BTF3, HK2, GDI1, SOD1, CHCHD3, GNB1, AIMP2, CBR1, DNAH8, SLC25A3, USP35, YBX3, FKBP8, RHEB, CAST, DTYMK, XPO1, TPM3, DBI, SEPTIN7, PABPN1, GPD2, PSMB1, RAB7A, EWSR1, PDLIM5, HSP90AA1, RPL7A, ACAT1, SAMM50, GRHPR, SRI, SORD, DCTN1, NAP1L4, TLN1, SEPTIN8, RAN, SLC2A1, TRIM28, EDF1, P3H3, TSPO, FKBP3, RBM25, FLNA, PAFAH1B1, AGPS, RPN1, UBE2K, MVD, RTN3, HACD3, PARP1, TUBA1B, HEXB, USP7, RPL11, COPS5, P4HA1, HSPD1, CBS, ITGA3, HIBADH, MPRIP, ARPC1A, HMOX2, BLVRA, TRIM16, CA9, SRSF9, HDLBP, RPS12, PSMA1, LMO7, CRMP1, TMED9, ERLIN2, MLEC, VPS26A, GPX4, NDUFAB1, TIMM44, NDUFB10, PDHA1, GMFB, DCTN3, THRAP3, PAFAH1B3, LRP1, ADD3, THOP1, ENAH, CCT5, XPNPEP1, CFL1, STEAP3, TPP1, PELO, AKR1B1, SRSF1, RAB2A, SLC3A2, NFIB, OVCA2, GNAI3, RPL35A, TRIP6, SNRPD1, TFG, IMMT, CMPK1, MYL12A, CD2AP, CRELD2, NAA10, NDUFA9, TKT, HGS, TMED10, PLOD1, AP2A1, NUP93, CPT1A, NDRG1, AGA, CLINT1, EHD2, COL6A3, UBE2I, CTDSPL, ALDH3A1, PSAT1, EIF5, ACTN4, MBOAT7, TOR1A, UBR4, GNS, DCD, FUBP3, TRIO, TUBB2A, HNRNPH2, MCM7, C1QBP, CAPRIN1, FAF2, RPS17, ATG3, TRAP1, NME1, EIF5B, GLRX3, PRCP, SEC61A1, AASDHPPT, NARS1, PSMB7, RMDN3, HM13, RPS2, PSMD5, SSB, RANBP3, SRM, UQCRB, RAB8B, IPO7, IARS2, TUBA1C, IKBIP, FDPS, GNA11, PRMT5, AP1M1, FKBP10, SNRNP200, NSUN2, PSMB10, ANP32E, TMOD3, RAB5A, RAB2B, MRC2, GLO1, ALB, SUCLG1, EIF3B, PURB, SSBP1, CHD3, SRSF2, ARHGDIA, DNAJB11, GCLC, HMGB2, RDX, RUVBL2, VIM, ADD1, RECQL, BSG, PGLS, APMAP, SMU1, TFRC, RAB10, XRCC5, TOMM20, KIF5B, TCAF2, STOML2, YWHAE, GART, CDC37, PRDX5, MYBBP1A, MCM2, FN1, SSR4, MYO1C, NIN, IPO5, PRKCSH, AHSA1, RPS14, SF3A3, SLTM, LMNB2, NPEPPS, SEC22B, LARS1, BRIX1, ASNS, UQCRC2, NANS, CLTA, H3C15, RPL4, YWHAG, PTRH2, PACSIN2, VDAC2, MT-CO3, SSR3, ERLIN1, CYB5R3, UGP2, OGDH, CHTOP, STT3A, SNRPE, SEC24D, GCLM, DDX6, FUS, CFAP74, MDH2, DCPS, LEMD2, OSTF1, TTN, PSMC6, NDUFA10, AGK, PKM, UGGT1, PFKP, BANF1, GMPS, RPS13, METAP1, SKIC8, STAU1, NNMT, HNRNPAB, NIBAN2, PLOD2, G3BP2, FAU, PDCD6, SHMT2, CSTB, PSMC1, PDLIM7, NAP1L1, STAT3, HDHD5, ADPRS, PARK7, HNRNPC, HNRNPUL1, PYCARD, YKT6, RBBP7, OLA1, OXSR1, PBXIP1, RRM2B, DDX5, ZW10, SF3A2, ANXA1, AP2B1, MCM6, NAT2, MCM3, GYG1, HNRNPH3, AGFG1, DDX18, GSTO1, ABR, ACADVL, TBCB, LANCL1, RAB21, PAPSS1, ETF1, HEBP1, CUL5, SF3B6, DNAJB4, COL1A2, UBA6, ATP1A1, SNRPD2, TRIM25, HDAC2, GNB2, PTGR1, PRPS1, ESYT1, PDCD6IP, COL6A2, KPNA2, LAMP2, GPS1, CRYZ, XRCC6, NHP2, MCM5, RPS15A, SDCBP, PZP, MYL12B, SLC25A24, DHRS7, DCTN2, RUVBL1, SRP14, CAPG, ATP6V1G1, RAB14, TXNRD1, ACO2, SF3A1, PLD3, AP1G1, RPL22L1, API5, PLS3, TPM4, SOD2, PABPC1, EIF4E, HSDL2, TUBB3, ETHE1, SNU13, HUWE1, ABHD14B, CD44, EEA1, RHOG, TBL2, SCARB2, ATP6V1E1, PSMD8, CAPN2, ECHS1, MRPS34, EIF4G1, MYADM, MTHFD1, FDFT1, PFDN2, PPM1G, SFN, PGM1, UBQLN1, NASP, NAE1, CACYBP, PSMA3, SPTAN1, HSPA5, MACROH2A1, ARHGAP17, NUDT2, HSD17B12, CNBP, CERS2, SPTBN1, APEX1, GSTM2, LMAN2, OPA1, SCP2, LRPPRC, AK4, EEF1A2, PTMA, CBX5, PSME1, DDX39A, KRT1, HP1BP3, PDCD5, USO1, ARHGAP1, PSMA6, PSMD14, CTSC, EIF4A2, ACTR1B, CRKL, TAGLN2, KYNU, H3-7, ANP32B, CHMP5, TOMM70, SPATS2L, PFKM, MYH14, RAC2, LRRC15, ADK, NDUFS3, CD59, YWHAZ, ERH, AKR1C2, H6PD, HACL2, NUP43, TGOLN2, CARS1, MAPK3, UCHL5, HADHB, DDX46, FLNB, VPS29, SEC14L2, MAPK1, TMSB10, PNN, SNX12, TUBB6, PSMC4, PDIA4, SRSF3, CBFB, GLOD4, BLMH, FKBP2, NAMPT, PPA2, CLASP1, TPP2, NUMA1, KTN1, PPP1CB, TTC38, HPCAL1, TRMT112, ACTL6A, LGALS3, ITGAV, GDI2, MAT2A, GPX1, RCN2, SAP18, ERGIC1, CTNND1, CS, ACTR2, FARSB, DLST, RALY, HAT1, ERP44, ENOPH1, THY1, RNPS1, LMNA, CBX1, PSMC2, DDX21, SH3BGRL3, ITGA2, CARM1, BZW1, UGDH, PPIH, EMC1, STMN1, ALDOA, HNRNPM, GTF2I, SDHA, LRPAP1, ATP6V1B2, SSR1, PGAM5, CDC42, SND1, LYPLA1, CZIB, APRT, CAT, CYB5A, PFN1, RPL34, DCUN1D1, ADRM1, QDPR, PDIA6, PRDX2, CCT3, RUSF1, PNP, CPSF6, GLS, HSPB1, ARL6IP5, EIF3K, MAVS, MAT2B, GPX8, TSN, TOGARAM2, IARS1, ABCF1, INF2, ADSS2, NSF, ATPAF1, ATP5F1A, CKAP4, RPL30, GSTP1, HSD17B4, CLIC1, PON2, CAP2, H1-5, RAB23, MCM4, ARF5, HPRT1, RPS11, GLTP, B2M, SUMF2, SUGT1, FADD, ECH1, MAGED2, ZC3H15, HNRNPA0, TM9SF4, DARS1, IGF2BP2, TARS1, TWF1, COL12A1, NSFL1C, AIFM1, MAP2K1, CALD1, RPL35, CPSF7, CNRIP1, GRN, SYNE1, RRM1, PPP5C, SCRN1, P4HA2, ARF6, FSIP2, PLEC, HTRA2, PML, ACIN1, RPL18A, COPB1, DUSP3, SUCLA2, VASP, NSDHL, AIP, RPS25, PSIP1, PSMD11, CARHSP1, DHCR7, SH3GL1, LAMTOR5, PSMA2, CDC5L, ALYREF, UBXN1, EIF4A3, USP5, POR, SEPTIN11, ASAH1, S100A16, SNRNP70, CD99, PAWR, PA2G4, IDH2, PSMD6, TOM1, ZNF207, EPRS1, CIRBP, ELOB, RBM3, SRRM1, ACSL4, ATIC, SF3B1, ERO1A, PCYOX1, NACA, DYNC1I2, HSPA9, PSMA5, HMGCS1, PSMD1, GOT1, LPP, SERPINH1, EIF2S1, HSP90AB1, HLA-A, ARPC3, P3H1, PSMD9, DTD1, LAMTOR1, CBR3, CFL2, NOP58, PPME1, CAPZA1, SAMHD1, RTCA, MYDGF, NQO1, PSMB4, PFAS, U2AF2, HMGN1, GFPT2, G3BP1, GORASP2, GALK1, RAP1A, IFI16, NT5E, RPL18, WDR1, NUCKS1, CPNE1, HRNR, LARP1, PITPNA, SF3B3, GALNT2, NUCB1, PRDX1, GRPEL1, VCP, TOMM34, SRPRA, PEBP1, EZR, ATP5F1D, EIF4A1, SFPQ, SRSF7, ISOC1, NUDC, HMBS, LETM1, COL6A1, UPF1, IPO9, PYGB, DYNLL1, RANBP1, ILF2, MANF, PDE5A, RBM10, SRP68, EFTUD2, RPL28, BLVRB, ACP1, FLII, RPL23A, OAT, TPM1, RAP1GDS1, GGH, TXN2, BCLAF1, EIF4G2, RPL36, FAM81B, TXNDC5, AKR1B10, SEPHS1, ATP1B3, EIF4H, RAB5C, RPS19, H4C1, HNRNPU, HSPE1, IMPDH2, SERBP1, RPE, HYOU1, PSMC5, NFATC3, ATP2A2, LTA4H, CD63, PNPO, NUCLEOLIN, PPP2R5E, PSMA4, CTSZ, UBA3, TNPO3, STT3B, CHORDC1, APOBEC3C, NDUFS1, RPLP2, CANX, M6PR, LIMCH1, RPL6, NNT, DCBLD2, VDAC1, RFTN1, ABRACL, SBDS, TNS3, RPL29, RPS23, BID, FLOT1, STIP1, DDX1, AKAP12, PGRMC1, IDH1, TOP2B, GNAI2, EIF3E, PPAT, COMT, RARS1, KPNB1, GSTK1, MCTS1, TMEM109, SNX6, MT-CO1, SH3GLB1, PTPN11, DNAJC3, RAD23B, TAF15, RPS6, RPRD1B, AP2A2, TOP1, RSU1, RPN2, SKP1, SMC1A, FHL1, NPLOC4, CMBL, HNRNPF, RPA3, CAD, CHMP6, CAPN1, TMEM43, ACOT7, PYCR1, AARS1, ALDH2, LRRC47, GCN1, SURF4, LAMB1, RO60, TMX3, UBAP2L, CLTC, LYPLA2, PALMD, FKBP4, HDAC1, PAPSS2, UBA1, GOT2, RPL27A, RPL23, OTUB1, RRBP1, LRRFIP1, RCC1, PIR, POLR2H, TMEM165, G6PD, DIAPH1, PPP6R3, PSMD13, HMOX1, NCEH1, EIF3A, SLC4A7, PIGS, NUDCD1, TXNDC17, RBM12, BAG3, RBBP4, LPXN, SH3BGRL, PRPF8, FLNC, ARFIP2, VKORC1, EMD, FERMT2, GLB1, FAM162A, PCNA, NAT10, ADH5, RPL21, NAPA, PGAM1, NMT1, STAT1, HDGF, TBC1D10B, PDCD10, PHGDH, FSCN1, PSMD3, TUT7, DUT, ARPC5L, PITPNB, MXRA7, AP3M1, FEN1, ACTR3, TOMM40, RPS4X, EFHD2, S100A13, COPE, PRKAR1A, DAZAP1, SMS, SARNP, SUB1, CLIC4, ACTBL2, RPS5, MSN, CCT7, PSMD2, SRP19, TUBB4B, MAP1B, SSRP1, MTDH, SNX1, ESD, UROD, PSME3, COPS8, GNAS, ANXA7, POGLUT3, S100A6, TGFBI, SLC1A5, ABCD3, IQGAP1, UTS2, WDR77, COPB2, SAR1A, RPS29, ITGB1, NHERF1, HADHA, CAV1, CNOT12, FTL, MARCKS, IFIT5, POFUT2, SFXN1, MMP14, MT1F, GSS, EXOSC1, CLPTM1, MYOF, PIN1, CDV3, PMPCB, FHL2, PSMB5, TBXAS1, EIF3F, MATR3, MCFD2, KPNA1, RPL12, RPS24, KRT10, LGALS1, PPIC, VCL, BOLA2, TALDO1, RBMS1, SLC25A5, RPL3, GANAB, PHPT1, PIGT, TIMP1, COPG1, CAND1, PSMB9, AKR1D1, DNM1, NT5DC2, IGFBP5, RPL31, PSME2, UBE2L3, HSD17B10, ROMO1, COLGALT1, RAP2B, ACBD3, REEP5, ATXN10, SNX5, CHMP4B, PPA1, CALU, UAP1, PRKRA, HYPK, COPS4, MTX2, ELOC, GSR, SAE1, CTSB, FH, AHNAK2, DAB2, PRRC1, APEH, EIF3G, CUL4B, RPL27, TXLNA, ATP5PO, ACTB, NAXE, HNRNPA3, PDAP1, SLC25A11, BAX, IDI1, ALDOC, HNRNPK, ATOX1, THUMPD1, GPI, PGD, MVP, PSPC1, EHD1, DPP3, LAP3, NT5C2, AHCY, DSTN, PSMB3, TPT1, ITGA5, HINT1, NIT2, PSMG1, SQSTM1, PARVA, TPD52L2, HNRNPR, TTLL12, DYNC1LI2, PFKL, PCYT1A, HARS1, PPP3CA, GET3, COX4I1, DYNC1H1, KARS1, GAMT, RPS16, EPHX1, PSMB2, CYB5B, MIF, STIM1, ATP5PB, PSMC3, TCERG1, CTNNA1, PGK1, MARCKSL1, CSNK2A2, EIF3D, RPL8, MACF1, ADAR, DBN1, PAICS, UCHL3, RAP1B, TARDBP, RTCB, CORO1B, COX6B1, GFPT1, PRKDC, RPL14, BASP1, SUCLG2, HLA-B, BKGD, CBX3, YBX1, ATL3, PFN2, DDB1, ERP29, NPC2, RNH1, CTSA, P4HB, PPP6C, EDC4, VPS28, SETX, AP3D1, TAGLN, ABCF2, RPS28, NDUFA8, PDS5B, SF3B2, SERPINE1, HAGH, SUSD2, MPI, LUC7L3, PPM1F, AK2, UQCRH, KHDRBS1, LBR, ACTR1A, VAT1L, DCXR, TUBB2B, VAT1, HADH, JPT1, ARPC2, IFT27, PCMT1, DHX9, MAP1A, EGFR, DNPEP, DDX17, SEC11A, SRP72, SEC24C, RPL10, GSN, DNAJA2, YARS1, NDUFS7, RACK1, TIMM23, HMGN4, HSPH1, MYLK, RTN4, S100A11, AP2M1, AP1B1, NDUFB8, EEF1B2, RPL9, CNPY2, EIF2AK2, PLIN3, COPS7B, IFT25, RAB18, FKBP9, A2M, PLAUR, ACLY, CORO1C, SNRPF, MDH1, NMT2, SRP54, FAM114A1, PSMD7, COPA, TECR, SERPINB6, GYS1, FXR1, PSMB6, FUBP1, ABCC1, FUT8, PFDN4, TCP1, ZC3HAV1, SPCS2, PSMF1, BUB3, DNM1L, SMARCC2, GAPDH, DEK, VMP1, MT-CO2, KHSRP, DBNL, PSMD10, AK1, GMPPA, ILK, ACTG1, AKR1C1, HIKESHI, GCSH, RRAS2, ESYT2, UNC45A, ACO1, OXCT1, VARS1, UQCRC1, ECE1, SH3GLB2, MAP2K2, PCNP, TGM2, ARPC1B, ITIH3, CSE1L, TOMM22, EEF1G, CYCS, PREP, CSRP2, TUBB8, TMED2, HCFC1, GRB2, ADI1, HNRNPDL, ABCE1, ENO1, FTH1, RPL38, RPL5, SNRPA1, UFD1, LGALS3BP, PLOD3, PXN, PRPF19, MTCH2, KPNA4, TUBAL3, FAM120A, PTGES3, SEC24A, NIBAN1, GOLGA3, FKBP1A, CPNE3, PC, GSDMD, GATD3, SEC23A, SEC13, NONO, RDH11, RAB1A, PDXDC1, FABP5, CUTA, RSL1D1, IGF2BP3, RPL37A, SNX3, IDE, RPL13, YIPF5, AP2S1, EIF3J, H1-2, ALDH3A2, OSTC, AKR1C3, RPS3, HNRNPL, EIF2S2, TBL1XR1, TOLLIP, IMPA1, SFXN3, NUTF2, ANXA11, VAPB, RIC8A, HSPA4, PPFIBP1, STMN2, RTN1, ITPA, TM9SF2, TM9SF3, CALR, FKBP7, CD68, PDHB, ACAT2, COPS3, RPL7, SLC39A7, C11orf68, ALDH9A1, AK3, TOR1AIP1, RAB13, PTBP1, RPS27, DPYSL2, LIMA1, SLC16A3, SPARC, NAGK, DEGS1, VBP1, PGRMC2, RPS8, PRDX4, RPL24, VAPA, PEPD, KRT9, SF3B4, NDUFA7, HNRNPH1, AIMP1, AKR1A1, POFUT1, HNRNPD, GOLT1B, RPL10A, CA12, ARF4, AHSG, PTMS, UBA2, NAA15, SCCPDH, RPL22, CTSD, ARMC9, SRRT, H1-10, TIPRL, ANXA4, WARS1, MOGS, FTO, PCYT2, DPM1, COPS2, EBP, VTA1, SLC7A5, PPP1R12A, GSTM3, CNP, CNN3, CNDP2, ALDH18A1, STX7, DST, GMPPB, MTPN, PEA15, CCT8, TPI1, SDF4, MYL6, GFUS, GLG1, RER1, PDLIM1, PRDX3, BIN1, PHF5A, RPS7, KATNAL2, TUBB, RNPEP, RHOC, LMF2, CRTAP, ATXN2L, BCAP31, PPP1R7, RPL19, CTTN, TUFM, RBM14, ALCAM, CD82, ANXA5, DNHD1, TMCO1, PRDX6, PHB2, MPST, LMNB1, DNM2, RPS15, SNRPD3, CKAP5, PPT1, BCAT1, CYRIB, ANKRD62, PDXK, KRT2, PDIA3, MSMO1, TMX1, CAPZA2, GBA1, MESD, PRMT1, SUPT16H, XRN2, COPZ1, ELOVL1, LOX, ZYX, MFF, DENR, JMJD6, ITGB3, BPNT2, RPL32, TMSB4X, RPLP1, HMGA1, YWHAH, XPOT, ZMPSTE24, CCAR2, VDAC3, IAH1, RPS3A, NOL3, NUDT5, PMM2, CYC1, CAPZB, HSPA8, EEF1D, PHB1, MRPS22, RPSA, FBL, PAFAH1B2, PPIB, CTNNB1, CAP1, PIN4, RAB1B, L3HYPDH, TAPBP, TMPO, CCT2, ETFA, HNRNPA2B1, LONP1, RPS21, KRT5, DHX15, YWHAB, SF1, SLC25A1, THBS1, USP14, LRRC59, PAK2, RAD23A, RCC2, CSTF1, SH3KBP1, FAH, BTF3L4, HSP90B1, TJP2, SEC61B, CTSL, EIF2A, TPR, UBE2M, DDOST, RCN1, ARFGAP1, PPIF, U2AF1, CAVIN1, SEPTIN9, GAA, CCT6A, EIF3I, DECR1, UCHL1, FASN, ATP5PD, AHNAK, EIF3L, GBE1, SRXN1, ANXA6, ENO2, IL1B, COTL1, TXNL1, BNIP3, ALDH1A3, NUDT21, MRPL3, LDHA, RPS9, CTPS1, EIF6, LDHB, PUF60, RPL15, ELAVL1, PTPN1, PCBP1, ACSL3, SDHB, RPS20, PRXL2A, RPS18, H3C1, PSMD4, PSMD12, NDUFB11, TRA2B, ATP5F1C, PTK7, LMAN1, COX5A, KPNA6, SEPTIN10, ATP6V1A, CSRP1, CAPNS1, SYNCRIP, MAN2A1, ARCN1, TXNDC12, STRAP, TPBG, LASP1, TXN, IGF2R, SRP9, EIF3H, CNN2, EIF3M, MGST3, BCAT2, EEF2, LAMP1, NDUFB9, EBF2, CSDE1, PPIA, DCTD, SQOR, SNRPA, PCK2, SGTA, MTAP, DNAJC8, UBXN4, HLA-C, IDH3A, SEC31A, PSAP, MAP4K4, TWF2, MACROD1, DDX39B, RTRAF, CRAT, PYGL, DNAJB1, ILF3, CCT4, UBE2N, ARPC5, DLD, MYH9, PRKCA, LUC7L2, ASPH, ADSL, KCTD12, IRAG2, VPS35

Column: Supplementary_Data2.xlsx-U87MG_specific-Unnamed_3
Caption: identified with ≥2 unique peptides and had ≥2 intensity values for each cell line (**Table SI**)  Supporting Data
Genes (77): UCHL3, NUDT5, SQOR, MAP1A, COL6A1, UBA6, CD82, CAPG, SEPTIN11, DCBLD2, HMGA1, THRAP3, IL1B, GPX1, UFD1, ITGA5, SERPINE1, NT5E, ITIH3, IPO7, PRKCA, LAMP1, CSTB, NAP1L1, ANP32B, PDLIM5, GMFB, RTN1, GYS1, TRA2B, ALB, TFRC, NPC2, RSU1, KRT5, PNP, PDCD5, XPOT, PSMB7, CD63, ZMPSTE24, EIF5, MXRA7, ERLIN1, SCARB2, FAM114A1, PDLIM1, LPXN, SOD2, ECE1, FKBP8, AKAP12, TUBA4A, TMX1, CTSL, HK2, SNX3, SUCLG2, COL6A2, SSRP1, NAP1L4, MMP14, HMOX1, AHNAK2, SBDS, PCYOX1, CD59, AKR7A2, DLST, MLEC, ITGA3, GRB2, NAGK, PYGL, NUCKS1, MCTS1, EIF3D

Column: Supplementary_Data2.xlsx-T98G_specific-Gene_names
Caption: identified with ≥2 unique peptides and had ≥2 intensity values for each cell line (**Table SI**)  Supporting Data
Genes (156): CYB5A, PFKM, SRSF3, IPO9, TIPRL, HIBADH, NOP56, SNRNP200, FHL1, MT-CO2, NOP58, RCC1, POFUT2, FDPS, MAVS, BIN1, AP1G1, PIR, TPM1, SDF4, RNPEP, ARMC9, LARP1, EIF4G2, HSD17B10, NUMA1, UBE2I, SFXN1, GCLC, ELOB, ABHD14B, ABCD3, RCC2, FLII, CAP2, GLG1, CNDP2, ALDH3A1, COL12A1, ASNS, GATD3, UBA2, UPF1, AP1B1, AP2A2, ALDH3A2, EEF1A2, ACTL6A, HDAC2, MTDH, TCERG1, SUSD2, TPR, NUP43, AIMP1, NUTF2, TOR1AIP1, PYCR1, PAPSS1, GCLM, IGFBP5, AIFM1, TMPO, PCK2, SUGT1, EEA1, ACAT2, BTF3L4, LAMB1, MRC2, TPM2, THOP1, PSAT1, CMBL, BID, VARS1, MCM6, LPP, DNAJB11, DYNLL1, ECH1, LRRC47, MPI, CUTA, NDUFS3, ADSS2, ACSL3, U2AF1, PSMB9, DTD1, SLC25A1, RDX, ITPA, PLOD3, DDX46, EIF2A, TPP2, DDX6, RER1, NDUFS1, CHORDC1, ATG3, SNX5, PYCARD, RTRAF, FKBP9, CSNK2A2, APEH, SLC4A7, FAH, NNMT, TRAP1, PRKRA, PSPC1, ADSL, RAB2B, TOMM40, GSTM3, SNU13, PRPS1, CRTAP, SLC3A2, LIMA1, PAFAH1B2, LMF2, NNT, TNS3, SLC7A5, GNB1, UQCRB, PEPD, ATP5F1C, LIMCH1, AGPS, SRRT, CNN3, TAPBP, LEMD2, CBX1, CTNND1, AKR1B10, XRN2, MOGS, THY1, LYPLA1, GLS, COPZ1, NARS1, SLC25A24, ACO1, AIMP2, CNN2, PDE5A, LANCL1, ACAT1, NAXE

Column: Supplementary_Data3.xlsx-Normalized_abundance-Unnamed_3
Caption: process as they were identified as outliers. PCA was performed on 823 shared proteins (**Table SII**)  Supporting Data
Genes (762): ATP5F1B, HSPB1, PON2, ECHS1, MAP2K1, HNRNPH3, LDHB, DHX9, ACTN1, DECR1, PSMA2, RAB5C, FXR1, PPIA, CAV1, STRAP, GSR, RUVBL2, RPL15, ALDOC, FBL, ADH5, SF3B2, VASP, PSMA5, RPS12, KPNA4, PSMD12, HNRNPU, COMT, TALDO1, XRCC5, RPL4, MYO1C, COPA, PA2G4, RAB7A, NSFL1C, SPTBN1, PRKCSH, PPIB, SNRNP70, ARPC1A, CCT2, GSTP1, ANXA5, CAND1, TWF2, WDR1, DYNC1I2, AKR1C2, ATP6V1G1, RPS14, SRP72, EIF3H, HSD17B4, CKAP4, PSMB2, STT3B, MDH2, GDI1, DPYSL2, PRPF8, AK4, EIF4EBP1, TUBB3, SF3B4, VDAC1, PSIP1, PSMB1, RPS24, SURF4, RPL31, CTSA, HSPA5, UBE2L3, UBA1, MATR3, PYGB, NPM1, VIM, ANXA7, IMPDH2, CBX3, HK1, TPP1, MARCKS, CAPZB, SH3GL1, PGLS, ACTR3, LUC7L2, RBM3, EMD, PLIN3, UCHL1, ATP5PD, PGM1, PSMD14, APMAP, RPS15, XRCC6, ASPH, ESD, HNRNPM, LGALS3, PFDN2, RRM1, EIF3B, ATL3, PDIA6, KRT1, EIF3F, RPL7A, SERBP1, KRT10, PRPF19, KRT2, HSP90AB1, PLEC, CAPZA1, PFKP, TKT, PAFAH1B3, CARS1, GFPT1, AP2M1, EEF1D, CRAT, EEF2, ACTN4, HNRNPD, DSTN, ATP5PO, PEA15, SF3B1, NMT1, COPE, RAB14, FLNA, CALR, RPS3A, PCBP2, STMN1, AP2A1, AK1, ILF3, CTPS1, RPS11, HNRNPK, PSMC5, FKBP4, NASP, CLIC4, HNRNPF, COPG1, TWF1, SKP1, PFKL, COL6A3, RPL23A, KHSRP, API5, TARDBP, ADRM1, TARS1, RTCB, LDHA, UBE2N, PXN, PTPN1, UGP2, GPD2, CLTC, SERPINH1, SEC31A, ARF5, RPL27, KRT9, NUCLEOLIN, PSMB3, ELOC, HPRT1, PSMD1, PABPC1, H3-7, PGK1, PTGES3, ARPC5, CYB5R3, TBCA, ACO2, SRSF2, ERH, MAPRE1, PSMA3, DDB1, ITGB1, CALU, CPOX, CCT7, EIF6, C1QBP, RPS6, ATP2A2, HNRNPAB, DNAH8, TTN, HLA-B, PRKAR1A, SRI, DDX1, ERO1A, MAT2A, OGDH, CDC37, YWHAG, PCNA, HNRNPA3, FTL, PIN4, ENO2, IGF2BP3, EIF2S2, TXNRD1, CACYBP, ELAVL1, SEC23A, RAD23B, UQCRC1, KYNU, HARS1, HNRNPL, IQGAP1, GRHPR, TUBB, RECQL, CYCS, RPL10A, ESYT1, PRDX5, RPL22, RPL9, PSAP, ANXA4, RPS15A, OTUB1, UQCRC2, EIF4B, GORASP2, CCT3, YARS1, MYOF, FUBP1, COPB1, DNPEP, PFN1, BLVRA, HYOU1, LMNB2, RPS7, RPSA, GTF2I, G3BP1, RTN3, EIF4A2, FASN, GGH, MYDGF, DNM2, BTF3, EIF4H, LGALS1, CSE1L, SPTAN1, JPT1, RAB1A, GPI, ETF1, COPB2, PSMD13, FH, GET3, PSMD8, DNAJA1, PKM, SCP2, PPP2R1A, DPYSL3, YWHAQ, NDRG1, PSMC1, RPS23, BLVRB, CALD1, HNRNPUL1, COLGALT1, TOMM22, TFG, PGD, CS, DLD, UBAP2L, FSCN1, GBE1, ALDOA, FLNC, FKBP1A, RARS1, MTHFD1, SRM, PCBP1, TUBB4B, STT3A, CRYZ, KPNB1, KHDRBS1, USP5, RPS8, RPL11, TPD52L2, ARF4, YWHAH, RPS2, SEC61B, ARPC3, EIF2S1, FEN1, TCP1, RACK1, LONP1, RPL14, MIF, DHX15, HEXB, PSMC6, DDX17, AARS1, AK2, TPM4, PPA1, DIAPH1, TECR, SSR4, PDHB, XPO1, PPIC, LARS1, ALYREF, ALDH1A3, NIBAN2, ARHGAP1, NAMPT, PSMA4, ENO1, ACTG1, PTBP1, RPL12, RPS17, CAP1, MSN, SF1, LMNB1, NONO, ETFA, RPS28, AHCY, PDHA1, SSB, HSP90AA1, RPL19, PDCD6IP, SDHA, SNRPE, RPS5, TUFM, SUB1, GNB2, RBBP4, PSMD7, ATP6V1A, ACTR2, VPS35, COX4I1, MYH9, TBCB, DARS1, VCP, RTN4, TSN, HNRNPA0, DUT, RPE, TUBA1B, HNRNPH1, PDXK, KARS1, HADHB, GDI2, IPO5, PGRMC1, H3C1, LMAN1, TUBA1C, OLA1, LMNA, DBN1, PAFAH1B1, KTN1, PPP1CB, NCEH1, YWHAE, PSMA1, SMS, ATP6V1B2, ATP1A1, VDAC2, RAN, MTCH2, PARP1, EZR, U2AF2, RPS4X, RCN1, PFN2, PSMC2, AKR1A1, EIF3I, MYL12B, CNPY2, LRRFIP1, RPS16, EIF4A3, RPS27, DDX39B, SRSF7, EPHX1, ACOT7, SNX1, VBP1, GAPDH, CCT8, MCM3, TMED10, PRKDC, SLC1A5, CAPNS1, CTNNA1, TRIM28, RPL18, LRPPRC, TPI1, DCTN2, PCMT1, CYC1, PEBP1, AHSA1, PRMT1, PSMD3, CAST, GLO1, APEX1, P4HA1, EIF3A, GLRX3, RALY, MVP, HEBP1, RPL34, RPL27A, RBBP7, EHD2, EEF1G, CAPN1, RPS19, DDX5, ERP29, TOMM70, NACA, ARHGDIA, BZW1, WARS1, HNRNPR, RPL13, ANXA6, FAF2, ETFB, PSME2, UGDH, RPL6, FTH1, SLC16A3, PRDX2, CPNE1, FLNB, SF3B3, PSMD11, RPS3, GNAI2, DAZAP1, VDAC3, AHNAK, DBNL, VAPA, CIRBP, DDOST, CTTN, STIP1, ZYX, EPRS1, GOT1, CLIC1, HSPE1, ADK, OAT, H4C1, STOML2, RPN2, RPL5, P4HA2, PSMA6, AKR1C3, SFPQ, GANAB, PHB2, TM9SF2, RPS18, NPEPPS, CSRP1, MAP1B, LRRC59, NUDC, PAK2, MCFD2, RPL23, BOLA2, LAP3, PDCD6, ILK, SLC25A11, GSTO1, SNRPD3, SNRPF, YBX3, GART, HSPH1, PGAM1, SEC13, PDIA3, FARSB, GOT2, BANF1, SH3BGRL, CAPRIN1, PSMB4, CYB5B, RPL7, ILF2, RPLP1, RPL24, EIF4A1, SYNCRIP, ATIC, RNH1, SLC39A7, RRBP1, EIF4G1, ACTR1A, CNBP, RPL18A, ACADVL, EHD1, SNRPA, PAICS, BCAP31, PHB1, RPL8, CAPN2, SND1, TUBB8, RPL29, CLTA, APRT, RPL38, PRDX3, RPS25, RPS29, PCYT1A, SRSF1, RAB1B, SEC22B, FKBP10, SAR1A, HADH, PSMD2, IDH2, SSBP1, PTGR1, PSMC3, ACLY, RAP1B, P3H1, OXSR1, UBQLN1, EEF1B2, RAB2A, CCT5, PLOD1, CFL1, ERP44, DYNC1LI2, SLC25A3, RPL21, ATP5F1A, CCT4, ANXA1, SF3A1, PUF60, SLC25A5, HSPA4, IMMT, ARPC2, RPL10, PHGDH, GSN, CTSD, TMED9, IDH1, P4HB, RUVBL1, CMPK1, TOP1, PSMC4, MAP4, CTSB, VCL, FARSA, CAD, DYNC1H1, ATP1B3, CORO1C, HINT1, AKR1B1, HLA-A, MYL6, COTL1, AKR1C1, FKBP3, UBE2M, ABCE1, CANX, TLN1, LASP1, USP14, TPT1, HDLBP, TXNDC17, BUB3, HNRNPDL, MDH1, TXN, CBR1, RBM8A, TMED2, TXNDC5, SCRN1, RPL32, RPS20, HSPA9, RPL37A, TUBB6, TAGLN2, PRDX4, RBM14, CAT, HSP90B1, UROD, FUS, CAPZA2, HPCAL1, NQO1, EIF3G, SRSF9, S100A6, CARHSP1, HSPA8, EWSR1, HADHA, MAPK1, DPP3, RPS9, SEC61A1, PRDX6, HNRNPA2B1, NAPA, AP2B1, NUDT21, RPL36, CORO1B, RPLP2, ALCAM, HM13, PSMD4, RPS21, PSME1, RPN1, SERPINB6, EIF3E, IARS1, HDGF, SHMT2, NANS, POFUT1, RAE1, GMPS, RPL30, GFPT2, RPL28, YWHAZ, ANXA11, CCT6A, EFHD2, PSMB6, HACD3, PRDX1, H1-2, UGGT1, RANBP1, RPL3, YBX1, H1-5, SOD1, ARCN1, KIF5B, TSPO, TMEM43, HSPD1, VAT1, PGRMC2, PARK7, CAVIN1, CD44, CDC42, CPNE3, LMAN2, SQSTM1, BASP1, SPARC, EIF3L, YWHAB, G6PD, ITGA2, BAG3, RPS13, PDIA4, NDUFAB1, MACROH2A1, EIF3M, SH3BGRL3, PLS3, BSG, PLOD2

Column: Supplementary_Data3.xlsx-Correlation_matrix-Gene_protein; Supplementary_Data3.xlsx-Square_cosines_matrix-Gene_protein
Caption: process as they were identified as outliers. PCA was performed on 823 shared proteins (**Table SII**)  Supporting Data
Genes (812): RPS5, UBA1, HDGF, LRRFIP1, VDAC3, PIN4, EIF4A3, RPS21, RAB5C, DDX39B, SH3BGRL, CCT2, DYNC1H1, PGAM1, CLTC, HACD3, MAPRE1, MATR3, CAV1, EIF3I, PTGR1, CTPS1, RPS2, SNRPN, RPL37A, PSIP1, IMPDH2, RAB1B, GANAB, CAPRIN1, TXNRD1, OTUB1, RPL9, CRAT, GBE1, BASP1, CAP1, RPL8, NUCB2, HSP90AB1, ALCAM, DNM2, SND1, ARPC5, COPE, STIP1, ANXA5, SPARC, SERPINH1, HPCAL1, RPS16, YWHAG, SNRPF, GSTO1, DPP3, EIF4A1, SDHA, PTPA, RNH1, LMAN2, SNRNP70, ATAD3A, MDH2, NUCLEOLIN, HMGB1, CYCS, CCT5, DHX15, COL6A3, RBM3, P4HB, RPL13A, SRSF1, FLNC, KRT9, NAMPT, FARSA, EIF4A2, NPM1, PAICS, RRM1, LASP1, SLC1A5, YBX1, H2AC14, RPL29, ENO1, FTL, NCEH1, COPG1, ATP6V1A, ATL3, GART, LGALS1, EHD2, UCHL1, SF3B4, LAP3, SSBP1, TWF1, TLN1, PCNA, PFKP, MCFD2, RRBP1, ACADVL, ARHGDIA, PEA15, CIRBP, SERBP1, DDOST, ITGB1, GGH, TUBB3, KARS1, CDC37, H3C1, S100A6, TOMM22, GDI2, XRCC5, PSMC4, ST13, TM9SF2, EPRS1, RPL11, ESD, KRT2, HYOU1, PRDX1, HNRNPUL2, PSMD3, CARS1, VASP, NUDT21, RPLP1, GDI1, PGLS, EIF4B, TUBA1A, RPL24, TSPO, TUBA1B, TTN, HSPA5, UQCRC1, PDIA6, MAP1B, RPL34, SCP2, TUFM, CYFIP2, KIF5B, SLC25A11, TXNDC17, NANS, YWHAZ, GET3, IDH2, DECR1, PPIA, GPD2, UGDH, ATP5PO, KTN1, RPS4X, PXN, SET, GNB2, EEF2, IQGAP1, TCP1, AK4, VDAC1, PTPN1, MAGOH, TWF2, NOMO1, FUBP1, DARS1, CNPY2, EIF3H, ARPC3, NUDC, LDHB, PSMA6, FARSB, NMT1, PAFAH1B3, RPL10, DYNC1I2, RARS1, KRT14, SURF4, MYDGF, ACTG1, GORASP2, DBNL, AK2, RPS14, MARCKS, ARHGAP1, CALU, KPNB1, HPRT1, HSPA8, P4HA1, PAK2, PSME2, CNBP, SNRPE, RPL7A, RCN1, VIM, RBMX, AKR1B1, RPS8, SF1, CYB5B, HNRNPR, PSMD8, FASN, SEC61B, PRMT1, RAP1B, RPL28, RAC1, TRIM28, PKM, SLC25A3, C1QBP, CALM2, PSMD1, HNRNPA2B1, SQSTM1, NAPA, AP2M1, SF3A1, COPA, TUBB4B, UGP2, PRPF8, HSP90B1, RPL3, DPYSL2, EEF1G, PLOD2, PRDX5, H3-7, RACK1, NDUFAB1, PDXK, EIF6, TMED9, ILF2, SRSF2, NPEPPS, CORO1C, TXNDC5, RAB11B, WARS1, RPLP2, VBP1, HNRNPA3, IMMT, PSMA5, TKT, FKBP4, YWHAB, APMAP, SFPQ, FEN1, IGF2BP3, HARS1, UROD, CAPZB, RPL19, HNRNPK, ATP6V1B2, OXSR1, U2AF2, RBBP4, ACTN1, PPP1CB, SHMT2, DIAPH1, EIF3B, COPB2, STMN1, ANXA4, LRRC59, EPHX1, SLC39A7, PSMD7, EIF3A, ANXA11, CSE1L, PSMA7, CAT, EIF3E, PTBP1, HK1, ESYT1, BANF1, SLC16A3, HNRNPUL1, RPS25, TARS1, UGGT1, EIF5A, DDB1, PGK1, XRCC6, SRP72, AKR1A1, RPS27, KPNA4, RPL30, ANXA7, FXR1, RPS24, CARHSP1, TBCA, PHB2, UQCRC2, ACTR2, ARF4, PSMC5, GOT2, LMAN1, SOD1, RPL17, UBE2N, PABPC1, DSTN, RPL36, PRDX2, ANXA2, RHOA, CCT3, GLUD1, NIBAN2, LGALS3, EFHD2, TUBA1C, PDHA1, RPL22, PSMD2, ETFB, RTCB, HNRNPH3, KHSRP, RPL4, BTF3, RPN1, CD44, AHSA1, VPS35, PA2G4, MCM3, CS, MVP, SF3B1, UBE2M, RAN, ACTR1A, H2AZ2, GSPT1, SAR1A, MSN, SH3BGRL3, CTNNA1, FUS, DDX3X, RPL7, DAZAP1, RPL31, CTSD, CALD1, ERO1A, HNRNPAB, EIF4EBP1, LUC7L2, HEBP1, RPS7, RBM14, COX4I1, PCMT1, PLOD1, ACTN4, MACROH2A1, RAD23B, ATP5F1B, RBM8A, RAB7A, SF3B3, G6PD, MYH9, ARF1, APRT, RPL21, CORO1B, UBAP2L, HSD17B4, API5, LMNB2, RPL23, AKR1C2, PTGES3, SCRN1, SUMO2, EMD, DYNC1LI2, RPL10A, VAPA, TPI1, CCT4, PPIC, CFL1, SAR1B, CANX, IDH1, NDRG1, FKBP3, EZR, SEC31A, ELOC, PRDX3, STT3B, CLIC4, HM13, RAB1A, CACYBP, EHD1, PSMA1, SRSF7, CTSB, UBE2D2, PGM1, DLD, TMED10, SNRPA, ETF1, PFN2, DDX5, CTTN, PSMC1, KHDRBS1, MYO1C, PSMB4, SKP1, PHB1, RPS9, SNX1, PEBP1, SH3GL1, FTH1, PARP1, RPS28, CRYZ, SEC61A1, RPL27, H4C1, PSMA3, RPE, CAPZA1, VCL, RPS15A, MYL6, PGRMC1, LRPPRC, RPS27A, EIF3L, ILF3, YWHAE, HEXB, PPIB, ATP5PD, PLIN3, ATP1B3, HADHA, AARS1, RPL18, GLRX3, EIF2S3, H2BC15, P3H1, KRT1, RPS3A, YBX3, HSPA9, COMT, RPL14, PSMD11, RPS23, GFPT2, SSB, EIF2S2, PYGB, NQO1, ALDH1A3, TFG, PSMC2, LMNB1, ZYX, TOP1, STRAP, GSTP1, AHNAK, SRI, EIF3G, SSR4, PCYT1A, DDT, XPO1, RPL23A, AP2B1, RUVBL2, ACTC1, NASP, PDIA3, CSNK2A1, GOT1, PARK7, PSMC6, YWHAQ, ELAVL1, HNRNPD, G3BP1, BUB3, ANXA6, PRDX6, BSG, SPTBN1, MAP4, BOLA2, HADHB, STOML2, EIF4H, BZW1, YWHAH, LDHA, H1-2, CCT8, SEC22B, DNPEP, RPS12, LONP1, GSR, HDLBP, AP2A1, SRSF9, TECR, PON2, H2BC21, EIF3M, USP14, RPS15, GFPT1, ADRM1, MIF, HSPD1, CYB5R3, RECQL, TUBB6, MTCH2, CTSA, RALY, CMPK1, RPS13, TUBB8, ADK, PDCD6, SEC23A, PSAP, ACOT7, PRKCSH, HINT1, JPT1, ATP2A2, RPS17, CCT7, ATP1A1, TPM3, ENO2, COPB1, FKBP1A, RPL32, RTN4, OLA1, ABCE1, PSMA4, HSPE1, PSMD4, AHCY, AKR1C1, DHX9, CBR1, TPM4, HSPB1, HSPA1A, DPYSL3, CAPZA2, DDX17, CPNE1, RANBP1, ITGA2, LMNA, FH, ARCN1, PFN1, PFDN2, YARS1, IARS1, FAF2, GMPS, ECHS1, GRHPR, SPTAN1, CCT6A, SERPINB6, CAPN1, FKBP10, NSFL1C, COTL1, HDGFL2, DNAJA1, OAT, HNRNPA1, CDC42, TPP1, DDX1, GAPDH, CAVIN1, PUF60, P4HA2, HNRNPDL, GSN, VAT1, LARS1, UBE2L3, CAPN2, RPL6, HNRNPF, SLC25A6, ATP5F1A, PAFAH1B1, PSMB2, BAG3, ALYREF, DNAH8, WDR1, TOMM70, EEF1D, RPS18, TAGLN2, BLVRB, ARPC2, EEF1B2, ATIC, PGD, MYL12B, MYOF, RPS29, ALDOC, PSMA2, DUT, LIMS1, TALDO1, BLVRA, ANXA1, VDAC2, PFKL, RPL27A, HNRNPA0, CAST, PSMC3, CPOX, POFUT1, MDH1, HNRNPH1, CBX3, PSMB1, RUVBL1, CLIC1, PSMB6, TSN, PDHB, ILK, ETFA, RTN3, RPL5, RPL13, ERP44, RAE1, PRKDC, HNRNPL, USP5, PHGDH, PSMD14, FLNA, CKAP4, RAB2A, CAPNS1, RPS10, SNRPD3, COLGALT1, VAMP3, CYC1, PPP2R1A, RPL12, GTF2I, PSMB3, UBQLN1, OGDH, GNAI2, SLC25A5, BCAP31, ACLY, PDIA4, ASPH, APEX1, SRM, ATP6V1G1, AKR1C3, HSP90AA1, DBN1, CALR, SYNCRIP, CSRP1, GPI, RBBP7, PPA1, RPS6, PLS3, TMEM43, RPL38, GLO1, RPLP0, HSPH1, PCBP1, KYNU, SMS, ARF5, FSCN1, ERH, AK1, PSME1, PSMD12, CAD, PSMD13, HADH, RPL18A, PPP2R2A, RPS26, ACO2, MAP2K1, PRDX4, TMED2, PCBP2, STT3A, ADH5, PDCD6IP, MAPK1, HNRNPM, EWSR1, NACA, TXN, PRPF19, H1-5, DCTN2, HNRNPC, RPS3, RAB14, ACTR3, RPL15, KRT10, RPSA, RPN2, HSPA4, IPO5, MTHFD1, SUB1, EEF1A1, SF3B2, ERP29, NONO, SEC13, TARDBP, ALDOA, PRKAR1A, EIF3F, TPD52L2, RPS20, HNRNPU, CPNE3, CLTA, TPT1, EIF2S1, PGRMC2, MAT2A, RPS11, PLEC, EIF4G1, TUBB, FBL, VCP, FLNB, CAND1, ARPC1A, RPS19, TBCB
